Source: Rummagene, which extracts columns of genes from supplementary tables. Genes are given as human symbols even where the study used another organism, and not in the table's order.

Genes (26): BCL2, BMP1, EGFR, ERBB2, ESR1, FGF2, IGF1, LCK, MMP1, MMP13, MMP2, MMP3, MMP7, MMP9, NFKB1, NGF, PDPK1, PPP5C, PTGR1, RIPK1, SRC, STAT3, TGFB1, TGFBR1, UBC, WASL
Column: 12967_2019_Article_1886.nxml--Gene_name
Caption: form bone transplantation beds to ease fusion and release stress on the spine (Fig. **2**)  Potential intervertebral disc degeneration-associated proteinsBCL2BMP1EGFRERBB2ESR1FGF2IGF1LCKMMP1MMP13MMP2MMP3MMP7MMP9NFKB1NGFPDPK1PPP5CPTGR1RIPK1SRCSTAT3TGFB1TGFBR1UBCWASL

Paper: PMC6487042
